Gene lists read by software from the paper's tables and supplementary files (Rummagene). Names were converted to human gene symbols, whatever the organism studied; row order is not kept.

Genes (6): C2, C3, C4A, C5, C6, C7
Column: sensors-23-09311.nxml--Class_No
Caption: bearing fault type, fault level, and fault location, and detailed information is summarized in **Table 13**  Bearing fault classes of PU dataset based on fault typeC0C1C2C3C4C5C6C7C8

Paper: PMC10708671
